Paper: PMC8193567
Gene lists read by software from the paper's tables and supplementary files (Rummagene). Names were converted to human gene symbols, whatever the organism studied; row order is not kept.

Column: JEM_20202489_TableS1.docx-0-CD80_PD-L2_CD80-PD-L2-
Caption: 13 are also differentially expressed by GC-Bmem cells (q-value <0.05; Fig. 4 B and **Table S1**)  describes the expression of genes enriched in CD80+PD-L2+ memory B cells (related to Fig. 4)  Click here for additional data file
Genes (21): ZBTB32, VIM, CD80, AHNAK, CKB, CCND2, KLF2, FSCN1, CD86, S100A6, ST6GALNAC3, ASS1, SGK1, ANXA2, P2RY13, PDLIM1, SLPI, EMP3, RASSF4, SEMA4F, MYADM

Column: JEM_20202489_TableS2.docx-0-CD80_PD-L2_CD80-PD-L2
Caption: memory B cells, only three are coincidental in Act-Bmem cells (Fig. 4 C and **Table S2**)  describes the expression of genes enriched in CD80−PD-L2− memory B cells (related to Fig. 4)  Click here for additional data file
Genes (24): UHRF1, EMP3, H2AC12, MEF2B, MYL4, S1PR2, KLF2, LRRK2, SLA, SH2D2A, MYOF, CSRP2, CD72, EPHX1, BIRC5, KCNK5, PBK, BCL6, DPP4, KLHL6, H2AC7, MKI67, SATB1, MCM5
